Paper: PMC1564015
Source: Rummagene, which extracts columns of genes from supplementary tables. Genes are given as human symbols even where the study used another organism, and not in the table's order.

Column: 1471-2164-7-210.nxml--Unnamed_1
Caption: the NCBIs Gene Expression Omnibus [25], and is accessible through GEO Series accession number GSE**1**  Differentiated, human cord blood-derived, mast cells were sensitized overnight by the addition of monomeric IgE followed by crosslinking the high affinity IgE receptors, FcεRI using anti IgE for 2 h, 6 h and 12 h. Gene expression profile at each time point were analyzed and 115 genes, which were upregulated 2 fold or more (over control/unstimulated cells) atleast in one point have been selected and classified according to their biological functions as a) Cytokines and cytokine receptors b) Chemokine and chemokine receptors c) Other immunoregulatory genes d)Cell proliferation and anti-apoptosis e)Adhesion and cytoskeleton remodeling f)Transcription factors and regulators g) Signal transduction h) Other genes. Fold change is expressed as fold-increase over control/unsensitized samples, and representative of four separate experimentsGene symbolIL1BIL6CSF1IL1R1IL27RATNFRSF9TNFRSF12AIL1RNCCL4CXCL1CCL7CXCL3CCL5CCRL2IL8BL34LIFCD69LATCD83ADORA2ACRIP1HLA-DQB1HKE2TRAF1NKG7PTX3FCGR2BTNFAIP6PTGER2CLECSF5EBI2TREM1BIRC3FCARTLR2HIVEP1FOSBEGR3PHLDA2SERPINB2FGFR1EGR2INSIG1PDGFAIER3PDGFBBTG2TIEGCNKPBEF1TNFAIP3TNFAIP8MLPCRABP2IRF2RASAL1FLRT2SMARCD3ARHEKAL1FLNBCD151ARF6ALCAMMAFFMSCNFKB1BCL6NFATC1ATF3NFKBIANFKBIEMYCEMP1ELL2TOP2AGTF2H2DUSP2THBDNR4A2GEMOLR1GCH1SPHK1NDUFA7HBEGFJAG1LDLRMADH7MALT1SPRY2DUSP6MAP2K3CREMDUSP1MAP3K14FUT4JUNPSCDBPFYNPGGT1BVRK2proto-LBCTTKENC1SLC16A6HIST2H2AACYP3A4HIST1H1CHECSTK17APELI1KCNAB1B4GALT4
Genes (111): ADORA2A ALCAM ANOS1 ARF6 ATF3 B4GALT4 BCL6 BIRC3 BTG2 CCL4 CCL5 CCL7 CCRL2 CD151 CD69 CD83 CLEC5A CRABP2 CREM CRIP1 CSF1 CXCL1 CXCL3 CXCL8 CYP3A4 CYTIP DUSP1 DUSP2 DUSP6 EGR2 EGR3 ELL2 EMP1 ENC1 FCAR FCGR2B FGFR1 FLNB FLRT2 FOSB FUT4 FYN GCH1 GEM GPR183 GTF2H2 H1-2 H2AC18 HBEGF HIVEP1 HLA-DQB1 IER3 IL1B IL1R1 IL1RN IL27RA IL6 INSIG1 IRF2 JAG1 JUN KCNAB1 KLF10 LAT LDLR LIF MAFF MALT1 MAP2K3 MAP3K14 MSC MYC NAMPT NDC80 NDUFA7 NFATC1 NFKB1 NFKBIA NFKBIE NKG7 NR4A2 OLR1 PDGFA PDGFB PELI1 PFDN6 PGGT1B PHLDA2 PTGER2 PTX3 RASAL1 RGS1 RND3 SERPINB2 SLC16A6 SMARCD3 SPHK1 SPRY2 STK17A THBD TLR2 TNFAIP3 TNFAIP6 TNFAIP8 TNFRSF12A TNFRSF9 TOP2A TRAF1 TREM1 TTK VRK2
